Source: Rummagene, which extracts columns of genes from supplementary tables. Genes are given as human symbols even where the study used another organism, and not in the table's order.

Genes (5): LUC7L, ARHGDIG, RGS11, RHPN1, FAM234A
Column: pone.0280344.s001.xlsx-ST4-Unnamed_5
Caption: associations with the liver biomarker levels with a shared genetic basis (S1 Table in **S1 File**)  (XLSX)  Click here for additional data file

Paper: PMC9942994
